Paper: PMC8604949
Gene lists read by software from the paper's tables and supplementary files (Rummagene). Names were converted to human gene symbols, whatever the organism studied; row order is not kept.

Column: 42003_2021_Article_2848.nxml--Gene
Caption: the manufacturer’s instruction. The primer sequences used in this analysis are listed in Table **2**  The list of primers used in this studyΒ-ActinOCT4SOX2NanogOTX2NestinPAX6BrachyuryRUNX1TBX6SOX17FOXA2GATA4
Genes (9): FOXA2, GATA4, OTX2, PAX6, POU5F1, RUNX1, SOX17, SOX2, TBX6
